Paper: PMC11372792
Source: Rummagene, which extracts columns of genes from supplementary tables. Genes are given as human symbols even where the study used another organism, and not in the table's order.

Column: main.nxml-Table_2-Unnamed_2
Genes (10): C12orf57 C2 C3 C4A C5 C6 C7 C9 PLAC8 SUPT20H
